Paper: PMC7082969
Gene lists read by software from the paper's tables and supplementary files (Rummagene). Names were converted to human gene symbols, whatever the organism studied; row order is not kept.

Column: 12865_2020_Article_343.nxml--Antigen_specificity
Caption: and were mixed according to the manufacturer’s recommendations. The following antibodies were used, Table **1**  Antibodies used for flow cytometry analysesCD272 (BTLA)CD86IgDCD24CD19CD27CD38CD20
Genes (5): CD19, CD24, CD27, CD38, CD86
